Source: Rummagene, which extracts columns of genes from supplementary tables. Genes are given as human symbols even where the study used another organism, and not in the table's order.

Genes (14): CCNA2 CCNB1 CCNB2 CCNC CCND1 CCND2 CCNE1 CCNE2 CDK1 CDK2 CDK4 CDK6 GAPDH GMNN
Column: mmc1.pdf-5-Targeted_genes

Paper: PMC12856326
